Source: Rummagene, which extracts columns of genes from supplementary tables. Genes are given as human symbols even where the study used another organism, and not in the table's order.

Genes (6): ALK, BRAF, EGFR, KRAS, MET, PIK3CA
Column: 41598_2019_Article_40016.nxml--Genotype
Caption: The first series of **1**  Clinical-pathological characteristics of samples selected for transcriptome analysisGCCPLCCSSCCPB

Paper: PMC6401130
